Gene lists read by software from the paper's tables and supplementary files (Rummagene). Names were converted to human gene symbols, whatever the organism studied; row order is not kept.

Genes (9): HSD11B1, HSD11B2, NR3C1, SLC2A1, SLC2A3, SLC2A8, SLC38A1, SLC38A2, SLC38A4
Column: ajpregu.00194.2017.nxml--Unnamed_0
Caption: to glucocorticoid bioavailability (NR3C1, HSD11B1, and HSD11B2) either during or after exogenous cortisol infusion (**Table 2**)  Placental and fetal hepatic expression of genes related to cortisol bioavailability and glucose transport on the final day of saline or cortisol infusion or 5 days thereafterPlacentaNR3C1HSD11B1HSD11B2SLC2A1SLC2A3SLC2A8SLC38A1SLC38A2SLC38A4Fetal liver

Paper: PMC6032307
